Paper: PMC6761092
Source: Rummagene, which extracts columns of genes from supplementary tables. Genes are given as human symbols even where the study used another organism, and not in the table's order.

Column: 41467_2019_12298_MOESM14_ESM.xlsx-SData_11-Supplementary_Data_11_MYC_targets_V1_HPFS_PHS_leading_edge_non-leading_edge_and_randomly_picked_genes
Caption: edge genes within the AFI-induced MYC_targets_V1 signature (Fig. 4b, Table 1 and Supplementary Data **11**)  Supplementary Data 11
Genes (122): ACP1, BUB3, CANX, CBX3, CCT2, CCT3, CCT5, CDK2, CDK4, CLNS1A, CNBP, COPS5, COX5A, DDX21, DEK, DHX15, EEF1B2, EIF1AX, EIF2S1, EIF2S2, EIF3J, EIF4G2, EIF4H, EPRS1, ERH, ETF1, FBL, G3BP1, GLO1, GNL3, GSPT1, HDAC2, HNRNPA1, HNRNPC, HNRNPR, HNRNPU, HPRT1, HSP90AB1, HSPE1, IARS1, IFRD1, ILF2, IMPDH2, KARS1, KPNB1, LDHA, MAD2L1, MCM4, MCM7, MRPL9, MRPS18B, NAP1L1, NCBP1, NCBP2, NDUFAB1, NME1, NOLC1, ODC1, ORC2, PA2G4, PABPC1, PABPC4, PCNA, PGK1, PPIA, PRDX3, PRDX4, PRPF31, PSMA1, PSMA2, PSMA4, PSMA6, PSMA7, PSMB2, PSMB3, PSMC4, PSMC6, PSMD1, PSMD14, PSMD7, PSMD8, PTGES3, PWP1, RAD23B, RAN, RFC4, RPL14, RPL34, RPL6, RPLP0, RPS10, RPS2, RPS3, RPS5, RPS6, SET, SF3B3, SLC25A3, SMARCC1, SNRPB2, SNRPD1, SNRPD2, SNRPD3, SNRPG, SRPK1, SSB, SSBP1, SYNCRIP, TCP1, TOMM70, TRA2B, UBA2, UBE2E1, USP1, VBP1, VDAC1, VDAC3, XPO1, XPOT, XRCC6, YWHAE, YWHAQ

Column: 41467_2019_12298_MOESM14_ESM.xlsx-SData_11-Unnamed_2
Caption: edge genes within the AFI-induced MYC_targets_V1 signature (Fig. 4b, Table 1 and Supplementary Data **11**)  Supplementary Data 11
Genes (78): ABCE1, AIMP2, AP3S1, APEX1, C1QBP, CAD, CCNA2, CCT4, CCT7, CDC20, CDC45, CSTF2, CTPS1, CUL1, CYC1, DDX18, DUT, EIF3B, EIF3D, EIF4A1, EIF4E, EXOSC7, FAM120A, GOT2, H2AZ1, HDDC2, HDGF, HNRNPA2B1, HNRNPA3, HNRNPD, HSPD1, KPNA2, LSM2, LSM7, MCM2, MCM5, MCM6, MRPL23, MYC, NHP2, NOP16, NOP56, NPM1, PCBP1, PHB1, PHB2, POLD2, POLE3, PPM1G, PRPS2, PSMD3, RACK1, RANBP1, RNPS1, RPL18, RPL22, RRM1, RRP9, RSL1D1, RUVBL2, SERBP1, SF3A1, SNRPA, SNRPA1, SRM, SRSF1, SRSF2, SRSF3, SRSF7, STARD7, TARDBP, TFDP1, TRIM28, TUFM, TXNL4A, TYMS, U2AF1, UBE2L3

Column: 41467_2019_12298_MOESM14_ESM.xlsx-SData_11-Unnamed_4
Caption: edge genes within the AFI-induced MYC_targets_V1 signature (Fig. 4b, Table 1 and Supplementary Data **11**)  Supplementary Data 11
Genes (113): ABCE1, ACP1, APEX1, BUB3, CANX, CBX3, CCT2, CCT3, CCT5, CDK4, CLNS1A, CNBP, COPS5, COX5A, DHX15, EEF1B2, EIF1AX, EIF2S1, EIF2S2, EIF3D, EIF4G2, EIF4H, EPRS1, ERH, ETF1, FBL, G3BP1, GLO1, GNL3, GSPT1, H2AZ1, HDAC2, HNRNPA1, HNRNPR, HSP90AB1, IARS1, IFRD1, ILF2, IMPDH2, KARS1, KPNB1, LDHA, MAD2L1, MCM4, MCM7, MRPL9, MRPS18B, NAP1L1, NCBP1, NCBP2, NOLC1, NOP16, ORC2, PA2G4, PABPC1, PABPC4, PGK1, PHB2, PPIA, PRDX4, PRPF31, PSMA1, PSMA2, PSMA4, PSMA6, PSMA7, PSMB2, PSMB3, PSMC4, PSMC6, PSMD1, PSMD7, PSMD8, PTGES3, PWP1, RACK1, RAN, RPL14, RPL34, RPL6, RPLP0, RPS10, RPS2, RPS5, RPS6, RRM1, SET, SF3A1, SF3B3, SLC25A3, SMARCC1, SNRPA1, SNRPB2, SNRPD1, SNRPD2, SNRPD3, SNRPG, SRPK1, SSB, SSBP1, STARD7, TFDP1, TOMM70, TRA2B, UBA2, UBE2L3, USP1, VBP1, VDAC3, XPO1, XPOT, XRCC6, YWHAE

Column: 41467_2019_12298_MOESM14_ESM.xlsx-SData_11-Unnamed_6
Caption: edge genes within the AFI-induced MYC_targets_V1 signature (Fig. 4b, Table 1 and Supplementary Data **11**)  Supplementary Data 11
Genes (87): AIMP2, AP3S1, C1QBP, CAD, CCNA2, CCT4, CCT7, CDC20, CDC45, CDK2, CSTF2, CTPS1, CUL1, CYC1, DDX18, DDX21, DEK, DUT, EIF3B, EIF3J, EIF4A1, EIF4E, EXOSC7, FAM120A, GOT2, HDDC2, HDGF, HNRNPA2B1, HNRNPA3, HNRNPC, HNRNPD, HNRNPU, HPRT1, HSPD1, HSPE1, KPNA2, LSM2, LSM7, MCM2, MCM5, MCM6, MRPL23, MYC, NDUFAB1, NHP2, NME1, NOP56, NPM1, ODC1, PCBP1, PCNA, PHB1, POLD2, POLE3, PPM1G, PRDX3, PRPS2, PSMD14, PSMD3, RAD23B, RANBP1, RFC4, RNPS1, RPL18, RPL22, RPS3, RRP9, RSL1D1, RUVBL2, SERBP1, SNRPA, SRM, SRSF1, SRSF2, SRSF3, SRSF7, SYNCRIP, TARDBP, TCP1, TRIM28, TUFM, TXNL4A, TYMS, U2AF1, UBE2E1, VDAC1, YWHAQ

Column: 41467_2019_12298_MOESM14_ESM.xlsx-SData_11-Unnamed_8
Caption: edge genes within the AFI-induced MYC_targets_V1 signature (Fig. 4b, Table 1 and Supplementary Data **11**)  Supplementary Data 11
Genes (113): ABCE1, AIMP2, APEX1, BUB3, C1QBP, CANX, CCNA2, CCT2, CCT3, CCT4, CCT5, CCT7, CDC20, CDC45, CLNS1A, COX5A, CTPS1, CUL1, CYC1, DDX18, DDX21, EIF2S1, EIF2S2, EIF3B, EIF3D, EIF4A1, EIF4G2, EPRS1, ERH, ETF1, EXOSC7, FBL, GNL3, GSPT1, HDAC2, HDDC2, HNRNPA2B1, HNRNPA3, HNRNPD, HNRNPR, HPRT1, HSPD1, HSPE1, IARS1, ILF2, KARS1, KPNB1, LDHA, LSM2, MCM2, MCM6, MCM7, MRPL23, MRPL9, MYC, NAP1L1, NCBP1, NCBP2, NOP56, ORC2, PABPC4, PCBP1, PCNA, PHB1, POLD2, PPIA, PPM1G, PRDX4, PRPS2, PSMA1, PSMA2, PSMA6, PSMA7, PSMB2, PSMC4, PSMC6, PSMD3, PSMD8, PTGES3, RANBP1, RPL14, RPL34, RPL6, RPS10, RPS5, RRM1, RRP9, RSL1D1, RUVBL2, SERBP1, SF3A1, SF3B3, SNRPA, SNRPB2, SNRPD3, SNRPG, SRPK1, SRSF1, SRSF7, SSB, SYNCRIP, TARDBP, TCP1, TUFM, TXNL4A, U2AF1, UBA2, UBE2E1, USP1, VBP1, XPO1, XPOT, YWHAQ
